Paper: PMC9753436
Source: Rummagene, which extracts columns of genes from supplementary tables. Genes are given as human symbols even where the study used another organism, and not in the table's order.

Column: JCMM-26-5984.pdf-30-Unnamed_1
Genes (18): ARPC2, BMPR1A, CCDC88C, GNAT3, KIF5A, KNG1, NME1, NUDT21, OPRPN, POF1B, PPP1CA, RB1CC1, SEC61G, SFPQ, SRI, TMPO, TUBA1C, TWF1

Column: JCMM-26-5984.pdf-30-Unnamed_3
Genes (22): ACTG2, ARHGAP24, CDK6, COX7C, CPSF7, CTTN, H2AZ2, HNRNPC, KLK7, KRT32, KRT81, MPO, RPL30, RPL39, RPS12, SERPINB7, SMARCC2, SNRPE, TOMM20, XAGE1A, XAGE1B, ZNF185

Column: JCMM-26-5984.nxml--Genes
Caption: result, a wide range of novel proteins was observed to interact with ARID1A (Table **5**)  List of 87 ARID1A interaction proteins in HCT116XAGE1A XAGE1BSERPINB7SNRPEACTG2KRT81CTTNZNF185KLK7RPL39CPSF7SMARCC2CDK6H2AZ2ARHGAP24HNRNPCRPL30MPOCOX7CKRT32TOMM20RPS12
Genes (48): AHNAK2, ANKRD53, ANXA3, APC2, ARAP2, ARHGAP26, ARL4C, ATP8B1, CABP1, CAPN12, CASTOR1, CCT6B, CPA4, CRIP2, DLX2, DNAJB13, ESRRB, FOXC1, FTCD, GALNT3, GALNT7, GASK1B, GPRC5A, H2AC6, HENMT1, HPD, HSD17B1, HSPA1L, ITGBL1, MAN1A1, MC1R, MYB, NAT2, NPAS4, PGM5, PYGM, REEP2, RUNX1, SLC25A35, SLC30A4, SYTL2, TMEM266, TRIM8, TSPAN14, UCP2, VIM, WFIKKN1, WNT11
